Paper: PMC11814907
Source: Rummagene, which extracts columns of genes from supplementary tables. Genes are given as human symbols even where the study used another organism, and not in the table's order.

Column: MC-64-502-s001.docx-0-m5C_down_expression_up
Genes (12): B2M, DMTN, GUK1, GYPC, HSPB1, IFITM2, OR2W3, RXRA, S100P, SMIM1, STRADB, YBX1

Column: MC-64-502-s001.docx-2-m5C_down_expression_up
Genes (15): ATP1B3, ATXN2L, H2AC6, HIF1A, HIPK1, IL1RN, MTDH, MXD1, NCDN, NFE2L1, NMT1, RDX, SLC31A2, U2AF2, UBE2Z
